Paper: PMC11047487
Source: Rummagene, which extracts columns of genes from supplementary tables. Genes are given as human symbols even where the study used another organism, and not in the table's order.

Column: animals-14-01243.nxml-Table_2-Gene_ID
Genes (45): BSG ERP44 ACSF2 IFI30 SEPTIN8 CTNNB1 TARS1 MAP4 DLAT LAD1 ALDH9A1 SRSF6 ADI1 ACAT2 CPOX YWHAH ATP6V1A SF3A1 UGDH TM9SF2 MFGE8 SCYL2 IMPA2 SLC25A11 PCCA SLC26A3 ALPL TNC BCKDHB ACP1 CES2 PSMD1 FTH1 SLC14A1 HNRNPH1 EMC2 HMGCS2 ENSA GPX1 COL7A1 QSOX1 LSP1 PI3 ATP6V1D CHMP4B
